Paper: PMC8254903
Gene lists read by software from the paper's tables and supplementary files (Rummagene). Names were converted to human gene symbols, whatever the organism studied; row order is not kept.

Column: 12864_2021_7843_MOESM2_ESM.docx-0-Gene_symbol
Caption: attributed to each probe in the predictive RF model is given in Supp. Table **S2**  Additional file 2: Supp. Table S2 List of probes identified as important to classify pigs in low or high RFI using random forest algorithm on transcripts levels of genes in the whole blood
Genes (25): ARID3B, ATP5PO, BMPR2, CD1A, CLU, CYP24A1, DCT, EPAS1, GPX3, HEATR4, HMG20A, HTRA1, KHDC3L, PARVG, PCIF1, PLA2G4A, PSEN1, RPS18, SERPINF1, SLC46A3, SLCO2B1, TM7SF2, WDHD1, WWP1, ZNF644

Column: 12864_2021_Article_7843.nxml--Gene_symbol
Caption: trees must be built. The transcriptomic dataset was similarly split into training (n = 7**4**)  List of blood genes identified as very important in FCR predictionaSLC36A4SEPTIN6PSMB9GNG12KLF1CCDC70IRF2BP2IGF2ZNF644AAGABSLC39A9SHPRHDIAPH3FCRLASDR39U1CD84MORC2MMAATRIM38FEM1CNUAK1TRIM46GEMIN5PIKFYVEMACF1SEPP1RBM25
Genes (27): AAGAB, CCDC70, CD84, DIAPH3, FCRLA, FEM1C, GEMIN5, GNG12, IGF2, IRF2BP2, KLF1, MACF1, MMAA, MORC2, NUAK1, PIKFYVE, PSMB9, RBM25, SDR39U1, SELENOP, SEPTIN6, SHPRH, SLC36A4, SLC39A9, TRIM38, TRIM46, ZNF644
